Paper: PMC3788322
Source: Rummagene, which extracts columns of genes from supplementary tables. Genes are given as human symbols even where the study used another organism, and not in the table's order.

Column: CPD-19-2459.nxml--Positive_selection
Caption: **1**  Markers for the Identification of BMSCsCD11aCD14CD15CD18CD19CD25CD31CD34CD40CD45CD50CD56CD62ECD62PCD80CD86CD117HLA-II
Genes (16): ITGB1 MME ITGB3 SELL THY1 ITGB4 ANPEP NT5E TFRC ICAM2 ITGAV CD9 ITGA1 CD58 ITGA5 CD44

Column: CPD-19-2459.nxml--Negative_selection
Caption: **1**  Markers for the Identification of BMSCsCD11aCD14CD15CD18CD19CD25CD31CD34CD40CD45CD50CD56CD62ECD62PCD80CD86CD117HLA-II
Genes (13): NGFR IFNGR1 CCR1 CCR10 IL6R IL3RA TNFRSF1A CXCR5 IL7R TNFRSF1B CCR4 IL4R CCR7

Column: CPD-19-2459.nxml--Unnamed_2
Caption: **1**  Markers for the Identification of BMSCsCD11aCD14CD15CD18CD19CD25CD31CD34CD40CD45CD50CD56CD62ECD62PCD80CD86CD117HLA-II
Genes (15): CD14 NCAM1 SELE FUT4 PECAM1 ICAM3 CD19 ITGB2 CD80 CD86 PTPRC SELP CD40 KIT CD34
